Gene lists read by software from the paper's tables and supplementary files (Rummagene). Names were converted to human gene symbols, whatever the organism studied; row order is not kept.

Genes (1903): A2ML1 AARD AASS ABCA1 ABCA10 ABCA12 ABCA3 ABCA8 ABCA9 ABCC8 ABCG2 ABHD14A ABI3BP ABRA ACACB ACADL ACAN ACAP1 ACAT1 ACOT11 ACOX2 ACP5 ACSM3 ACSS3 ACTC1 ACTG2 ACVR1C ADA ADA2 ADAM12 ADAM19 ADAM22 ADAM8 ADAMDEC1 ADAMTS12 ADAMTS14 ADAMTS17 ADAMTS2 ADAMTS5 ADAMTS6 ADAMTS7 ADAMTS8 ADAMTSL3 ADAP2 ADCY5 ADCY8 ADGRB1 ADGRB3 ADGRD1 ADGRE2 ADGRF4 ADGRG2 ADGRG3 ADGRG4 ADGRG5 ADGRG6 ADGRL3 ADH1B ADHFE1 ADIPOQ ADIRF ADM ADORA3 ADRA1A ADRA2C AFF3 AGAP2 AGBL1 AGER AGFG2 AGTR2 AIF1L AIM2 AK4 AK5 AKAP1 AKAP12 AKR1B10 ALDH1A2 ALDH2 ALDH6A1 ALKAL2 ALOX12 ALPK2 ALX1 ALX4 AMIGO1 AMY1B ANG ANGPT4 ANGPTL1 ANGPTL5 ANGPTL7 ANK2 ANKRD22 ANKRD29 ANKS1B ANLN ANO1 ANO5 ANO7 ANOS1 ANPEP AOAH AOC3 AOX1 APBA2 APBB1 APLNR APOB APOBEC3A APOD APOE AQP1 AQP4 AQP5 AQP6 AQP9 AR ARC ARHGAP11A ARHGAP11B ARHGAP15 ARHGAP20 ARHGAP28 ARHGAP30 ARHGAP4 ARHGAP44 ARHGAP45 ARHGAP6 ARHGAP9 ARHGEF26 ARHGEF39 ARID3A ARL11 ARL4C ARMCX4 ART3 ART4 ARVCF ASAP3 ASB2 ASB4 ASB5 ASB9 ASIC1 ASPA ASPM ASPN ASPNAT ASTN1 ATOH8 ATP10A ATP1A2 ATP1B3 ATP6V0D2 ATP6V0E2 ATP6V1B2 AUNIP AURKA AURKB AVPI1 AZGP1 B3GALNT1 B3GALT1 B3GALT5 B3GAT1 BANK1 BATF BBS5 BCAM BCAT1 BCHE BEGAIN BEND4 BEND6 BEX4 BID BIRC5 BLK BLM BLNK BMAL2 BMF BMP1 BMP2K BMP4 BMP5 BMP8A BMP8B BMPER BNC1 BOC BOLA2B BPIFB1 BPIFB2 BRCA2 BRINP2 BRINP3 BRIP1 BRSK2 BTLA BTN1A1 BTNL9 BUB1 BUB1B C10orf90 C12orf42 C13orf46 C14orf180 C18orf54 C1QTNF2 C1QTNF3 C1QTNF6 C1QTNF7 C1QTNF8 C1QTNF9 C1orf198 C2CD4C C2CD4D C2orf72 C3AR1 C4BPA C4orf54 C5AR1 C5AR2 C6orf58 C7 C8B CA12 CA3 CA4 CA6 CAB39L CABLES1 CACNA2D2 CACNA2D4 CACNB1 CACNB2 CACNB4 CACNG4 CADM1 CADM2 CADPS2 CALML3 CALN1 CAMP CAPN12 CAPN14 CAPN6 CAPNS2 CARD9 CARMIL2 CASKIN2 CASP12 CASP3 CASQ2 CAT CAVIN2 CBS CBX7 CCDC200 CCDC85A CCL20 CCL24 CCN3 CCN4 CCNA2 CCNB1 CCNB2 CCNE1 CCNF CCR1 CCR4 CCR5 CCR6 CCR7 CD109 CD14 CD163 CD163L1 CD177 CD180 CD19 CD27 CD28 CD300A CD300E CD300LG CD37 CD3G CD48 CD53 CD5L CD70 CD72 CD79A CD79B CD84 CDC20 CDC25C CDC45 CDC6 CDC7 CDCA2 CDCA3 CDCA5 CDCA8 CDH19 CDH20 CDH7 CDK1 CDK5R1 CDKN1C CDKN2A CDKN3 CDO1 CDT1 CEACAM21 CEACAM3 CEACAM4 CEACAM7 CECR2 CEMIP CENPA CENPE CENPF CENPI CENPK CENPN CENPU CEP152 CEP55 CERS1 CERS3 CETP CFD CGAS CGNL1 CGREF1 CHAD CHADL CHD5 CHDH CHEK1 CHI3L2 CHIT1 CHN1 CHRDL1 CHRM1 CHRM2 CHRM3 CHRNA4 CHRNA6 CHST13 CHST15 CHSY3 CIAO2A CIDEA CIDEC CILP CILP2 CIP2A CIROZ CITED1 CKAP2 CKAP2L CKMT2 CKS2 CLCA4 CLCN4 CLDN11 CLDN14 CLDN18 CLDN2 CLDN22 CLDN5 CLEC17A CLEC3A CLEC3B CLEC4A CLEC4E CLEC7A CLIC5 CLMB CLSPN CLSTN2 CLU CMA1 CMBL CMTM8 CNMD CNN1 CNR2 CNTFR CNTN1 CNTN2 CNTN3 CNTN4 CNTN6 COL11A2 COL12A1 COL15A1 COL1A1 COL1A2 COL22A1 COL24A1 COL25A1 COL2A1 COL3A1 COL4A1 COL4A2 COL4A6 COL5A1 COL5A2 COL5A3 COL6A1 COL6A3 COL6A6 COL7A1 COL9A1 COL9A2 COL9A3 COLGALT1 COLGALT2 COMP CORIN CORO1A CORO2B COTL1 COXFA4L3 CPA4 CPAMD8 CPB2 CPE CPED1 CPNE5 CPNE6 CPXM1 CR1 CR2 CRABP2 CRACR2B CREB3L4 CREG2 CRHBP CRISP3 CRISPLD1 CRYAB CSDC2 CSF1R CSF2RB CSMD2 CSMD3 CSRNP3 CSRP1 CST4 CST5 CSTA CSTB CTDSPL CTHRC1 CTNNA2 CTNNA3 CTNNAL1 CTNND2 CTSB CTSE CTSK CTSL CTSZ CTXND1 CXCL1 CXCL13 CXCL17 CXCL5 CXCL6 CXCL8 CXCR1 CXCR2 CXCR3 CXCR4 CXCR5 CYB5A CYB5R4 CYBA CYBC1 CYBRD1 CYP19A1 CYP26A1 CYP27C1 CYP4F3 CYP4X1 CYP7B1 CYRIB CYS1 CYTH4 CYTIP CYTL1 DACH2 DACT3 DAZL DBF4 DCX DDIAS DENND1C DEPDC1 DEPDC1B DEPDC7 DEPP1 DEPTOR DES DGKB DGKI DHCR7 DIO2 DLGAP5 DMBT1 DMPK DMRTA1 DNAH14 DNAH8 DNAJC17 DOCK10 DOCK2 DOCK3 DOK3 DPP6 DPT DSC2 DSG3 DUOX2 DUSP26 DUSP8 E2F2 E2F3 EAF2 EBI3 ECE2 ECHDC2 ECM1 EDA EDN3 EDNRB EFCC1 EFEMP1 EFHD1 EFNA5 EFNB2 EFR3B EGF EGFL6 EHD3 ELAPOR1 ELAPOR2 ELN EMILIN3 EMP2 ENHO ENPEP ENPP6 ENTHD1 ENTPD1 ENTPD8 ENTREP1 EOMES EPB41L5 EPHA3 EPHA7 EPHB6 EPOP EPSTI1 ERCC6L EREG ERFE ESCO2 ESPL1 ESR1 EVI2A EXD3 EXO1 EXTL1 EZH2 F10 F11 F8 FABP4 FAIM2 FAM107A FAM111B FAM162B FAM174B FAM78A FANCB FAP FASN FASTKD1 FAT3 FAT4 FAXDC2 FBLL1 FBLN5 FBN3 FBXO2 FBXO41 FBXO5 FCGBP FCGR2B FCGR3B FCHO1 FCMR FCRL1 FCRL2 FCRL3 FCRL5 FCRLA FCRLB FEN1 FERMT3 FFAR2 FFAR3 FGD3 FGF10 FGF13 FGF18 FGFBP2 FGFBP3 FGFR4 FGFRL1 FGG FHL1 FIGN FLNC FLRT1 FMO1 FMOD FN3K FNDC5 FOLH1 FOLR1 FOXD3 FOXF2 FOXM1 FOXP3 FOXP4 FPGT-TNNI3K FPR1 FPR3 FREM1 FRMD1 FRMD3 FRMD5 FRMD6 FRRS1L FRY FRZB FSCN1 FSD1 FUT7 FXYD1 FYB1 FZD5 FZD8 FZD9 GABRA2 GABRB3 GABRG3 GABRQ GABRR2 GADL1 GAL3ST1 GALNT12 GALNT13 GALNT16 GALNT6 GALNT8 GARNL3 GAS1 GATA2 GATA5 GATA6 GATM GBP5 GCSAM GDF10 GDF5 GEN1 GFAP GFRA1 GGT7 GGTLC1 GHR GHRL GINS1 GINS2 GINS3 GINS4 GJC1 GJC3 GKN2 GLB1L3 GLI1 GLIPR1 GLMN GLT1D1 GLYATL1 GLYATL2 GMIP GMPR GNA15 GNAZ GNMT GP1BA GPC3 GPC5 GPD1 GPIHBP1 GPM6A GPR132 GPR137B GPR141 GPR146 GPR174 GPR183 GPR20 GPR68 GPR84 GPRASP1 GPRASP2 GPRC5B GPRIN2 GPT GPX1 GPX3 GRB14 GREB1L GREM1 GREM2 GRIA1 GRIA2 GRIA3 GRIA4 GRID2 GRIK5 GRIN2A GRIN2B GRIN2D GSDMA GSDMC GSDME GSTM5 GTF2A1L GTSE1 GUCA1A GUCY2D GZMH GZMK H1-1 H1-3 H1-5 H2AC11 H2AC12 H2AC13 H2AC14 H2AC15 H2AC16 H2AC17 H2AC4 H2AC7 H2AC8 H2BC10 H2BC11 H2BC12 H2BC13 H2BC14 H2BC17 H2BC3 H2BC7 H2BC8 H2BC9 H3C1 H3C10 H3C12 H3C13 H3C15 H3C2 H3C3 H3C4 H3C7 H3C8 H4C11 H4C12 H4C13 H4C4 H4C6 H4C9 HAL HAPLN1 HAS1 HAS2 HASPIN HAVCR2 HCAR1 HCLS1 HCN1 HELB HELLS HEPACAM HHIP HIF1A HIF3A HJURP HLA-DOB HLA-F HLF HMCN2 HMGA2 HMGCLL1 HMGCS2 HMMR HMOX1 HOXA2 HOXA3 HOXA4 HOXA5 HOXA6 HOXA7 HOXB5 HOXB6 HOXB8 HOXD8 HOXD9 HP HPN HPSE HPSE2 HRCT1 HRH2 HROB HS3ST2 HS6ST3 HSD17B2 HSD17B6 HSF4 HSF5 HSH2D HSPB3 HSPB6 HSPB7 HTR7 HYI ICA1 ICAM3 ICAM5 ID2 ID4 IFNE IGDCC4 IGFBP5 IGFBP6 IGFL2 IGFLR1 IGFN1 IGLL5 IGSF1 IGSF9B IKBIP IKBKE IKZF1 IKZF3 IL10 IL10RA IL11 IL11RA IL17A IL17D IL17RB IL1B IL1R2 IL1RAPL1 IL1RN IL20RB IL21R IL23A IL24 IL2RA IL2RG IL33 IL4I1 ILDR2 INMT INPP5J INSIG1 INSM1 INSYN1 IQCN IRAG2 IRF1 IRF4 IRS2 IRS4 IRX1 IRX2 ISG20 ISM1 ITGA4 ITGA5 ITGA8 ITGA9 ITGAV ITGAX ITGB2 ITIH5 ITIH6 ITLN2 ITPRID1 IVL JADE1 JAK3 JPH1 JPH2 JPH4 JPT1 JUN KANK1 KANK2 KAZALD1 KBTBD11 KCNA5 KCNA6 KCNAB1 KCND2 KCNIP1 KCNIP2 KCNJ3 KCNJ6 KCNK15 KCNK5 KCNK9 KCNT2 KCNV1 KCP KCTD14 KERA KHDRBS3 KIAA0408 KIAA1549L KIF11 KIF12 KIF14 KIF15 KIF18A KIF18B KIF20A KIF23 KIF26B KIF2C KIF4A KIF5A KIFC1 KIRREL2 KLF15 KLF4 KLHDC1 KLHDC7B KLHL23 KLHL29 KLHL4 KLK6 KNL1 KNTC1 KPNA2 KRT13 KRT6A KRT78 KY KYNU LACC1 LAMA2 LAPTM5 LAX1 LBP LDB3 LDHD LDOC1 LEF1 LEFTY1 LEFTY2 LEPR LGALS12 LGI1 LGI3 LGMN LIFR LILRB1 LILRB2 LILRB4 LILRB5 LIMCH1 LIMD2 LIPE LMNB1 LMO3 LMOD1 LMX1B LONRF1 LONRF2 LONRF3 LOX LOXL2 LPAR5 LPO LRCH2 LRFN5 LRP1B LRP2 LRP5 LRP6 LRRC15 LRRC2 LRRC26 LRRC31 LRRN2 LRRN4 LRRN4CL LSAMP LTB LTBP3 LTBP4 LTC4S LTF LUM LY9 LY96 LYNX1 LYPD1 LYPD3 LYZ LZTS3 MAB21L1 MAD2L1 MAFB MAGI1 MAGI2 MAMDC2 MAN1C1 MAN2B1 MANEA MANSC1 MAOA MAP2 MAP3K21 MAP4K1 MAP4K4 MAPK4 MAPT MATK MATN1 MATN3 MATN4 MCEMP1 MCM10 MCOLN3 MEFV MEGF10 MEGF11 MEGF6 MEI1 MEIS2 MELK MELTF MERTK METRN METTL24 MEX3B MFAP2 MFAP3L MFAP4 MGAM2 MGP MICB MKI67 MKRN3 MLXIPL MMP1 MMP11 MMP12 MMP13 MMP14 MMP2 MMP23B MMP25 MMP8 MMP9 MMRN1 MND1 MOAP1 MPEG1 MPP1 MPP2 MPPED2 MPZ MROH7 MS4A1 MS4A15 MSANTD3 MSC MSMP MSX2 MT2A MTARC1 MTARC2 MTFP1 MTFR2 MTURN MTUS2 MUC5B MUCL3 MUSK MUSTN1 MX2 MXD1 MXD3 MXRA5 MYBL2 MYEOV MYH10 MYH11 MYLK MYO1F MYO5A MYOC MYOCD MYOM1 MYOM2 MYOM3 MYOT MYPN MYRIP MYZAP MZB1 NAALAD2 NABP1 NACAD NALCN NAP1L2 NAP1L3 NAPSA NCAM1 NCAM2 NCAPG NCAPH NCCRP1 NCF1 NCF4 NCMAP NDC80 NDNF NDRG2 NECAB1 NECAB3 NEDD9 NEGR1 NEIL3 NELL2 NETO1 NFAM1 NFASC NFE2 NFE2L3 NFIA NFIB NFIX NFKBIE NGFR NHERF2 NIBAN3 NID1 NID2 NIPAL4 NKAIN3 NKD1 NKD2 NKX2-1 NKX2-6 NKX3-1 NLGN1 NLGN3 NLGN4X NLN NLRC5 NLRP6 NLRP7 NMU NOD2 NOG NOSTRIN NOTUM NOVA1 NPHS1 NPL NPNT NPR1 NPTX2 NPY1R NPY5R NR1H4 NR2E3 NR2F1 NR4A1 NRAP NRCAM NREP NRG3 NRIP3 NRN1 NRXN1 NSG2 NT5C1A NT5DC2 NTMT2 NTRK2 NTRK3 NTSR1 NUDT1 NUF2 NUPR2 NUSAP1 NXPE2 NXPE4 NXPH3 OCSTAMP OGN OIT3 OLFM2 OLFML2B OPCML OR51E1 OR6A2 ORC1 ORC6 OSBPL1A OSR1 OTC OVCH1 OXGR1 P2RX2 P2RX5 P2RY10 P2RY6 P2RY8 P3H1 P4HA3 PADI1 PADI2 PAG1 PAIP2B PAK3 PALM PALM3 PANX1 PARD3B PARPBP PAX1 PAX5 PBK PCDH10 PCDH11X PCDH15 PCDH9 PCDHA10 PCDHA12 PCDHA3 PCDHB11 PCDHB4 PCDHB5 PCDHGA2 PCK1 PCLAF PCOLCE PCOLCE2 PCSK6 PCYOX1 PDCD1 PDE5A PDE8B PDE9A PDK1 PDZD2 PDZD4 PDZRN4 PEBP4 PEG10 PEG3 PELI3 PENK PER1 PGAM2 PGAP3 PGC PGF PGLYRP3 PGM1 PGM2 PGM5 PGR PHF24 PHGDH PHYHD1 PI15 PI16 PIK3C2G PIK3CD PIK3CG PIK3R5 PIM1 PIM2 PIP PIRT PIWIL4 PKD1L1 PKDCC PKHD1L1 PKNOX2 PLA2G1B PLA2G2A PLA2G4F PLA2G6 PLA2G7 PLAAT3 PLAAT5 PLAC8L1 PLAC9 PLAU PLAUR PLCXD3 PLD5 PLEK PLEKHG2 PLEKHH2 PLEKHN1 PLGLB2 PLIN1 PLIN4 PLIN5 PLK1 PLN PLP1 PLPP4 PLSCR4 PLXDC1 PLXNC1 PMAIP1 PMP2 PNMA2 PNMA8B PNOC PNP PNPLA7 PODN PODNL1 PODXL2 POMC PON3 POPDC3 POSTN POTEM POU2F2 POU3F3 PPARG PPARGC1A PPEF1 PPIF PPP1R12B PPP1R1A PPP1R1B PPP1R3C PRB1 PRB2 PRB3 PRB4 PRC1 PRDM1 PRDM11 PRDM16 PRDM5 PRDM6 PRELP PRH1 PRH2 PRIMA1 PRKAR2B PRKCB PRKN PROK2 PROS1 PRPH PRR11 PRR16 PRR4 PRRT2 PRRT4 PRSS16 PRSS27 PRSS35 PRSS8 PRX PSTPIP1 PTAFR PTCH1 PTCH2 PTCHD1 PTGDS PTGER1 PTGER3 PTGIS PTPN21 PTPN5 PTPN7 PTPRCAP PTPRH PTPRN PTPRQ PTPRS PTTG1 PXDN PXMP4 PXYLP1 PYGB PYGM QPCT RAB13 RAB31 RAB39A RAB42 RAD51 RAD51AP1 RAD54L RADIL RAET1L RAI2 RALGDS RALGPS2 RANBP3L RAP1GAP RAP2B RAPGEF3 RASGEF1C RASGRP1 RASGRP3 RASL12 RASSF4 RAVER2 RBMS3 RBP4 RBP7 RCC1 RECK REEP2 REG4 RELB RELN RELT REM2 REPS2 RERGL RESF1 RFX8 RGCC RGL3 RGN RGS10 RGS11 RGS18 RGS6 RGS9 RGS9BP RHBDF2 RHCG RHOG RIMKLA RIMS4 RIPOR2 RIPOR3 RNF128 RNF149 RNF180 ROPN1 ROR1 RORC RPL22L1 RRM2 RS1 RSPO2 RTKN2 RUBCNL RUFY4 RUNX2 RXRG RYR1 RYR2 S100A1 S100A12 S100A2 S100A7 S100A7A S100A8 S100A9 S100B S1PR4 SACK1A SACK1C SAMD11 SAMD9 SASH3 SBNO2 SBSN SBSPON SCARA3 SCGB1A1 SCGB3A1 SCGB3A2 SCMH1 SCML4 SCN1A SCN2A SCN2B SCN4B SCN5A SCN7A SCRG1 SCUBE1 SCUBE2 SCUBE3 SDC1 SDK2 SDS SEC14L6 SECTM1 SELL SEMA3B SEMA3D SEMA3E SEMA3G SEMA4D SEMA6A SEMA7A SERPINA11 SERPINA3 SERPINA5 SERPINB4 SERPINE1 SERPINH1 SERTM1 SFMBT2 SFRP1 SFRP5 SFTA2 SFTPA1 SFTPA2 SFTPB SFTPC SFTPD SGCA SGO1 SGO2 SGSM1 SH2B2 SH3PXD2B SH3TC1 SHC2 SHCBP1 SHISA3 SHISAL2A SHMT1 SHOX2 SIGLEC10 SIGLEC11 SIGLEC15 SIGLEC5 SIK2 SIM2 SIRPG SKA1 SKA3 SLA SLAIN1 SLAMF6 SLAMF7 SLAMF8 SLC12A2 SLC13A2 SLC14A1 SLC16A1 SLC16A10 SLC16A11 SLC16A12 SLC16A3 SLC16A4 SLC16A6 SLC17A7 SLC17A9 SLC1A2 SLC1A3 SLC22A17 SLC22A2 SLC22A3 SLC22A31 SLC25A18 SLC25A23 SLC25A27 SLC27A6 SLC2A4 SLC2A5 SLC2A6 SLC35A1 SLC35F1 SLC35F3 SLC36A1 SLC36A4 SLC37A2 SLC5A1 SLC5A5 SLC5A7 SLC5A9 SLC6A11 SLC6A4 SLC7A10 SLC7A11 SLC9B2 SLCO1A2 SLCO5A1 SLIT2 SLIT3 SLITRK3 SLITRK5 SLPI SLURP2 SMAD6 SMAD9 SMCO3 SMIM10L2A SMIM10L2B SMIM33 SMOC2 SNAI2 SNAP25 SNCG SNORC SNRPN SNX20 SOD2 SOD3 SORBS1 SORCS1 SOSTDC1 SOX10 SOX6 SOX8 SOX9 SP140 SP6 SPACA6 SPARC SPATA31H1 SPC25 SPDEF SPHKAP SPIB SPIC SPINK5 SPOCD1 SPON2 SPP1 SPRED3 SPRR1B SPRR2A SPRR3 SPRY2 SPTBN1 SPTLC3 SRARP SRL SSTR1 SSTR5 ST18 ST6GALNAC5 ST8SIA2 ST8SIA4 STAB1 STAC STAC2 STARD5 STATH STBD1 STC1 STK32A STMN2 STRIP2 STUM STXBP1 STXBP6 STYXL2 SULF2 SULT1B1 SULT1C4 SUMO4 SUSD2 SUSD5 SV2C SYDE2 SYK SYNM SYNPO2 SYP SYT15 SYT16 TACC3 TACR1 TACR2 TAFA2 TAFA5 TAGAP TAS1R3 TBC1D30 TBX15 TBX4 TBX5 TBXAS1 TCEA3 TCEAL2 TCF21 TCF7L1 TCF7L2 TCIRG1 TCN1 TDO2 TDRP TEDC2 TENM1 TESC TFF1 TGFBI TGFBR3 THBS2 THBS4 THRA THRSP THY1 TICRR TIGIT TIMELESS TIMP3 TLE2 TLR1 TLR10 TLR2 TLR6 TLR9 TM4SF19 TMC2 TMC8 TMED7-TICAM2 TMEM100 TMEM130 TMEM132C TMEM132E TMEM139 TMEM156 TMEM158 TMEM169 TMEM176A TMEM176B TMEM25 TMEM26 TMEM47 TMEM63A TMEM86A TMIGD3 TMOD1 TMPRSS11A TMPRSS11B TMPRSS11D TMPRSS5 TMTC1 TNC TNFAIP6 TNFRSF10C TNFRSF10D TNFRSF11B TNFRSF13C TNFRSF6B TNFRSF9 TNFSF11 TNFSF13 TNFSF8 TNIP3 TNNC1 TNS1 TNS2 TNXB TOB1 TOP2A TPBGL TPSD1 TPX2 TRABD2B TRAF3IP3 TRARG1 TREML2 TRHDE TRIL TRIM59 TROAP TRPA1 TRPM2 TSHR TSPAN12 TSPAN13 TSPAN7 TSPYL2 TTYH1 TTYH3 TUBA1C TUBB2B TUBB3 TWIST1 TXN TXNDC17 TYMP TYMS TYRP1 UBE2C UCHL3 UCMA UGT2B15 UGT2B17 UHRF1 ULBP2 UNC13A UNC45B UNC5C UNC80 UPK3B UPK3BL2 USP44 VASH2 VCAN VDR VEGFA VEGFD VIP VIPR1 VIPR2 VIT VNN1 VNN2 VPS33B VSIG10L2 VWC2 VWDE WAS WASF3 WDFY4 WDR62 WFIKKN2 WIF1 WIPF1 WNK4 WNT11 WNT5A WSCD2 WWP2 WWTR1 XKR4 ZBED3 ZBP1 ZBTB16 ZBTB32 ZC3H12D ZDHHC15 ZFPM2 ZG16B ZNF135 ZNF215 ZNF385B ZNF385C ZNF415 ZNF483 ZNF536 ZNF556 ZNF667 ZNF676 ZNF704 ZNF727 ZNF728 ZNF774 ZNF835 ZNF880 ZNF98 ZNRF3 ZWINT ZYG11A
Column: 41598_2025_24740_MOESM5_ESM.xlsx-Table_S5-Table_S5_The_significant_differential_expression_of_mRNA_expression

Genes (9): CABLES1 CADM2 EFNB2 NKD2 PCDH9 RS1 S100A2 SCRG1 SIK2
Column: 41598_2025_24740_MOESM8_ESM.xlsx-TableS8-Unnamed_5

Paper: PMC12630782
